Paper: PMC12487632
Gene lists read by software from the paper's tables and supplementary files (Rummagene). Names were converted to human gene symbols, whatever the organism studied; row order is not kept.

Column: BMRI-2025-9153643-s001.docx-0-Primer
Genes (8): DGAT1, RPL4, PLIN3, PLIN2, PLIN5, PLIN1, PLIN4, DGAT2
